Paper: PMC12221761 (part 2 of 2)
Gene lists read by software from the paper's tables and supplementary files (Rummagene). Names were converted to human gene symbols, whatever the organism studied; row order is not kept.

Column: mmc10.xlsx-Differential_expression_analysi-Table_S5_Differential_expression_genes_of_CD8_TE_cells_between_CML_and_healthy_controls
Genes (738): A2M, AARS2, AATF, ABCC1, ABHD17C, ACAP1, ACAP3, ACLY, ACTN4, ADAM19, ADAM8, ADD1, ADGRE5, ADGRG1, ADGRG5, ADSS2, AFF4, AHNAK, AIDA, AIF1, AIM2, AJM1, AK6, AKIP1, AKNA, AKT1, ALG11, ALPK1, ALYREF, AMFR, AMPD2, ANK3, ANKRD52, ANKRD55, AP1G2, AP2A1, AP2A2, APOBEC3G, ARAP3, ARF3, ARHGAP10, ARHGAP15, ARHGAP25, ARHGAP27, ARHGAP4, ARHGAP45, ARHGEF1, ARHGEF2, ARHGEF28, ARID3B, ARID4B, ARID5B, ARPC5L, ASCC1, ATF3, ATF7IP2, ATG4C, ATP2A3, ATP6V1G1, ATXN2L, ATXN7L3, AZU1, B3GAT1, BAG6, BCL2, BCL2A1, BCL2L1, BCL9L, BCORL1, BEX2, BEX3, BEX4, BIK, BLOC1S2, BLVRB, BNIP3, BPGM, BRAP, BRD2, BRI3, BTBD6, BTG1, C11orf21, C12orf42, C1orf216, CACNA2D2, CADM1, CALHM2, CALM2, CAMK4, CAMTA2, CAPN2, CARD11, CARMIL2, CASC3, CASP6, CBLL1, CBX6, CBX7, CCDC112, CCDC15, CCDC85C, CCDC88B, CCDC88C, CCDC92, CCL4, CCNC, CCR2, CCR7, CD27, CD55, CD7, CD82, CDC34, CDC42SE2, CDK2AP1, CEACAM21, CEP164, CEP250, CERCAM, CERS2, CFAP96, CHERP, CHPF2, CIAO2A, CIC, CISD3, CIZ1, CLDND1, CLEC2B, CLK2, CMKLR1, CMPK2, CNTROB, COLQ, COMMD10, COPS2, COQ7, CORO7, CPNE1, CREM, CRKL, CSNK1G2, CTC1, CTSG, CTSS, CXCR1, CYB5A, CYFIP2, CYTH4, CYTIP, DARS1, DCTN1, DDIT4, DDOST, DDX11, DDX23, DDX60, DDX60L, DEFA3, DGCR8, DGKA, DGKQ, DGKZ, DHCR24, DIPK1A, DMWD, DNAJA2, DOK2, DRC9, DUS1L, DUSP1, DYNC1H1, DYNLT1, ECHDC1, EFHD2, EGR1, EIF2AK3, EIF3B, EIF3E, ELF1, ELF4, EML3, ENOSF1, EPS8, EPSTI1, ERGIC2, ERN1, ERP27, ESYT1, ETFRF1, ETS1, EVI2B, FAAH2, FADS2, FADS3, FAM131B, FAM13A, FAM50B, FAM53B, FASLG, FBXO44, FCSK, FERMT3, FGFR1OP2, FHIP2B, FHOD1, FKBP1B, FKBP5, FLII, FLNA, FLYWCH1, FMNL1, FMNL3, FOS, FOSB, FOXO4, FRS3, FTCDNL1, FZR1, GABARAPL2, GABPB1, GAK, GALNT10, GALNT6, GANAB, GATAD2A, GBP1, GBP4, GBP5, GDPD5, GIGYF1, GIMAP5, GIPR, GIT1, GLB1L2, GLCCI1, GLMN, GMEB1, GMEB2, GNAI2, GNB1, GPBP1, GPCPD1, GPR155, GPR171, GPR183, GPR65, GPR68, GRK2, GRK6, GTF3A, GTF3C1, GTPBP4, H1-2, H1-4, H1-5, H2AC11, H2AC12, H2AC13, H2AC14, H2AC16, H2AC19, H2AC21, H2AC4, H2BC18, H2BC5, H3C12, HACD4, HAPLN3, HAPSTR1, HAUS5, HDAC10, HDAC6, HDAC7, HERC1, HERPUD1, HINT1, HLA-DQB1, HS3ST3B1, HS6ST1, HSP90AA1, HSPA1A, HSPA1B, HSPA6, HSPD1, ID3, IER5, IFFO2, IFI16, IFI27, IFI35, IFI44, IFI44L, IFI6, IFNG, IFNGR1, IFNGR2, IFT38, IGF2R, IL18R1, IL6R, IL7R, INPP5D, IPCEF1, IRGQ, ISCA1, ISG20, ITGA4, ITGA5, ITGAL, ITGAM, ITGB7, JAK3, JMJD7-PLA2G4B, JUN, JUNB, JUND, KCNAB2, KDM2A, KHSRP, KIAA2013, KIF21B, KLF10, KLF11, KLF3, KLF6, KLRC1, KLRK1, KMT2B, KMT2D, KPNA6, KRI1, KYNU, LARP1, LASP1, LDLR, LEF1, LEMD2, LEPROTL1, LFNG, LGALS9, LGR6, LIMD1, LINS1, LKAAEAR1, LLGL1, LLGL2, LMNA, LMNB2, LPCAT1, LRRFIP1, LSM5, LSS, LTB, LYPLA1, LYZ, MACF1, MAF, MAFG, MAML1, MAML2, MAN2B2, MANEAL, MAP3K13, MAP3K14, MAPK7, MAPK8IP3, MAPKBP1, MAST3, MAT2B, MATK, MBD6, MCM3AP, MCTP2, MCUB, MDC1, MEF2D, METTL4, MGAT4A, MICAL1, MID1IP1, MIDN, MKRN1, MLLT6, MMADHC, MOB3A, MOCS2, MON1B, MPP7, MPRIP, MS4A1, MSC, MSL3, MT1E, MT1F, MT1X, MT2A, MTA1, MTA2, MTFP1, MUS81, MXD1, MXD4, MYC, MYH9, MYO15B, MYO1F, MYO1G, MYO6, MYO9B, MYOM2, MZT1, NAA40, NAA50, NBEAL1, NBEAL2, NCOR2, NEDD9, NFATC2, NFATC3, NFE2L2, NHERF1, NINJ1, NLRC3, NME8, NMUR1, NOL4L, NOTCH1, NPIPB11, NPM1, NPTX1, NRIP1, NRROS, NSF, NSMF, NSUN3, NT5C3A, NUF2, NUMBL, NUP210, NUP85, OAS1, ODF2, ODF2L, OSGEPL1, OSTC, OTUD5, OXNAD1, P2RY10, PACS1, PACS2, PAIP2, PALLD, PARP8, PARP9, PASK, PATZ1, PCMTD1, PCSK7, PDCD1, PDCD4, PDE3B, PDE4A, PDE4B, PDP2, PDPR, PDXP, PEX6, PHC1, PHLPP2, PI4KA, PIAS3, PIK3IP1, PIK3R1, PKN1, PLA2G6, PLAC8, PLD6, PLEC, PLEK, PLSCR1, PLXNA3, PMM2, POLE, POLR2A, POLRMT, POMC, PPP1R13B, PPP1R15A, PPP6R1, PPRC1, PRDM1, PREX1, PRKCB, PRKCD, PRKD2, PRORP, PRRC2A, PRTN3, PSMG2, PTP4A3, PTPN18, PTPN6, PXN, RAB11FIP5, RAB20, RABL3, RABL6, RALGDS, RANBP1, RAP1GAP2, RAP2A, RAPGEF1, RASAL3, RASGRF2, RBM3, RBM38, RCAN3, RCN1, REL, REPIN1, RETREG3, RFNG, RGL2, RGS3, RHOB, RIN3, RIOK2, RIPOR1, RNASEL, RNF138, RNF213, RNF44, RNPEPL1, RPL11, RPL12, RPL17, RPL21, RPL27A, RPL28, RPL34, RPL39, RPLP0, RPLP1, RPS13, RPS15A, RPS18, RPS24, RPS28, RPS4X, RPS5, RPS6, RPS6KA1, RPS8, RSAD2, RSBN1, RSBN1L, RSL1D1, RTKN2, RXRA, S100A8, S100A9, S100B, SACM1L, SAMD4B, SAMSN1, SARAF, SASH3, SAT1, SBF1, SBK1, SCAMP1, SCOC, SDCBP, SEC16A, SELL, SEMA4D, SERINC5, SESN1, SF3A1, SFMBT2, SH2D1A, SH2D3C, SH3BP1, SH3BP2, SH3GLB2, SH3RF2, SIGIRR, SIPA1, SKIC2, SKP1, SLC14A1, SLC25A29, SLC25A42, SLC26A11, SLC26A6, SLC27A3, SLC35E1, SLC39A13, SLC45A1, SLC4A2, SLC6A6, SLC9B1, SMARCD2, SMIM14, SNRNP200, SOCS1, SORL1, SPAG16, SPN, SPOCK2, SQLE, SRF, SRGN, SRM, SRP9, SRRM2, SSBP2, SSBP3, SSR3, SSX2IP, ST7L, STARD9, STAT1, STAT4, STAT6, STK10, STK24, STK40, STX17, STX1A, SULT1B1, SUN2, SYAP1, SYPL1, SYT11, SYTL3, TACC1, TAFA2, TATDN1, TBC1D10B, TBC1D2B, TBC1D4, TBKBP1, TBXAS1, TC2N, TCEAL4, TCIRG1, TECPR1, TESPA1, TFAP4, TGFB1, TGFBR3, TGIF1, TGIF2, TLE3, TLR1, TM2D1, TMC8, TMEM123, TMEM140, TMEM250, TMEM259, TNF, TNFRSF9, TNFSF10, TNFSF14, TNFSF8, TNIP3, TNPO2, TOGARAM2, TOMM22, TOMM7, TPM4, TRABD2A, TRADD, TRAM1, TRAPPC6A, TRIM28, TRIM3, TSPAN32, TSPOAP1, TTC16, TTC38, TTC39C, TTLL3, TUBA1A, TUBA1C, TUBB4B, TUBGCP6, TXNIP, TYK2, UBA1, UBE2B, UBE2J1, UBR4, UNC45A, UPRT, USP18, UXS1, VAMP5, VAV1, VCP, VMA21, VPS45, VSTM2B, WASHC1, WDR6, WDTC1, ZAP70, ZBTB22, ZBTB4, ZBTB7A, ZFAND1, ZFP14, ZFP36L1, ZFYVE28, ZFYVE9, ZNF273, ZNF276, ZNF282, ZNF318, ZNF319, ZNF324, ZNF335, ZNF354A, ZNF592, ZNF620, ZNF623, ZNF687, ZNF746, ZNF770, ZNF80, ZNG1E, ZSWIM8, ZXDA, ZYX

Column: mmc11.xlsx-sheet1-Table_S6_Differential_expression_genes_specifically_present_in_CD8_TE_cells_between_CML_and_healthy_controls
Genes (81): AARS2, ADD1, AMPD2, AP2A2, ATXN7L3, BCL9L, BRAP, CARMIL2, CCDC15, CEACAM21, CLK2, DDX11, DRC9, DUSP1, DYNC1H1, EGR1, EIF2AK3, ERP27, FCSK, FRS3, GTF3C1, HAUS5, HDAC7, HERC1, HS3ST3B1, HSP90AA1, JAK3, JUNB, KHSRP, KPNA6, KRI1, LARP1, LFNG, MAPK8IP3, MAPKBP1, MICAL1, MYO15B, NAA40, NEDD9, NOL4L, NPIPB11, NUF2, NUP85, PACS2, PDE4A, PDP2, PDXP, PEX6, PHC1, PHLPP2, PI4KA, PLD6, PLXNA3, POLE, POLR2A, PTPN6, REL, REPIN1, RIN3, RNASEL, SAT1, SEMA4D, SLC26A11, SLC39A13, SQLE, SRM, SSBP3, ST7L, STAT6, STK24, TBXAS1, TECPR1, TLE3, TMC8, WASHC1, ZBTB4, ZBTB7A, ZNF282, ZNF318, ZNF592, ZXDA

Column: mmc11.xlsx-sheet1-Unnamed_1
Genes (119): ADAM19, AIF1, AIM2, AKIP1, ALG11, ARID4B, ARID5B, BEX2, BEX3, BTG1, C12orf42, CADM1, CALM2, CBLL1, CCL4, CCR2, CCR7, CD7, CD82, CDC42SE2, CLEC2B, CMPK2, COLQ, COPS2, CPNE1, CTSS, CYB5A, DDOST, DDX60, DDX60L, EPSTI1, ERN1, ETS1, FAM13A, FTCDNL1, GABARAPL2, GBP4, GBP5, GPCPD1, GTF3A, GTPBP4, HACD4, HERPUD1, IFI16, IFI35, IFI6, IL18R1, ITGA4, KLF3, LEF1, LKAAEAR1, LTB, MAF, MAT2B, MID1IP1, MKRN1, MS4A1, MT1E, MT2A, MYC, MZT1, NAA50, NINJ1, OAS1, ODF2L, PAIP2, PARP8, PASK, PDCD1, PDCD4, PIK3IP1, PLAC8, PLSCR1, PMM2, POMC, PRDM1, PSMG2, PTP4A3, RABL3, RANBP1, RASGRF2, RCN1, RPL11, RPL27A, RPLP1, RPS15A, RPS18, RPS24, RPS28, SCAMP1, SESN1, SH2D1A, SLC45A1, SLC9B1, SMIM14, SPOCK2, SRGN, SSR3, SSX2IP, STAT4, SYAP1, SYTL3, TAFA2, TCEAL4, TFAP4, TGIF2, TLR1, TMEM140, TNFRSF9, TNIP3, TOMM22, TRADD, UBE2J1, VAMP5, VPS45, ZNF273, ZNF354A, ZNF620, ZNF80

Column: mmc12.xlsx-sheet1-Table_S7_Differential_expressed_genes_between_neutrophil_clusters
Genes (1008): ABCA1, ABHD17A, ABHD2, ABHD5, ABTB1, ACAP1, ACAP2, ACOX1, ACSL1, ACSL4, ACTB, ACTG1, ACTR3, ADAM10, ADAM8, ADAR, ADD3, ADGRE1, ADGRE2, ADGRE5, ADGRG3, ADIPOR1, ADM, ADSS2, AGFG1, AIF1, AKAP13, ALOX5AP, ALPL, ANKRD12, ANKRD13A, ANKRD22, ANKRD34B, ANKRD44, ANP32A, ANPEP, ANXA1, ANXA11, ANXA3, ANXA5, ANXA6, AOAH, AP1S2, AP2S1, APBB1IP, APLP2, APMAP, APOBEC3A, AQP9, ARAP2, ARFGEF1, ARG1, ARHGAP26, ARID4B, ARL6IP4, ARL6IP5, ARLN, ARPC4, ARPC5, ARRB2, ASAH1, ASAP1, ASPH, ATG16L2, ATM, ATP11B, ATP2A3, ATP5F1E, ATP5MF, ATP5MJ, ATP5MK, ATP5PB, ATP6V0B, ATP6V0D1, ATP6V0E1, ATP6V1B2, ATP6V1C1, ATP6V1G1, AZIN1, B2M, B4GALT5, BACH1, BASP1, BATF, BAZ1A, BBLN, BCAP31, BCKDK, BCL2A1, BCL6, BID, BLOC1S1, BLTP1, BNIP2, BOD1L1, BPI, BRI3, BST1, BTF3, BTG1, BTG2, BTK, C19orf38, C1orf162, C3AR1, C9orf72, CA4, CAB39, CALM1, CALM2, CALM3, CAMK1D, CAMKK2, CAMP, CAP1, CAPG, CAPNS1, CAPZA2, CARD16, CARD6, CARS2, CASP4, CAST, CAT, CCDC125, CCDC69, CCDC71L, CCDC85B, CCDC88B, CCND3, CCNI, CCNL1, CCPG1, CCR1, CD14, CD164, CD177, CD24, CD37, CD44, CD46, CD48, CD53, CD55, CD59, CD63, CD82, CD93, CDA, CDC40, CDC42EP3, CDC42SE1, CDK5RAP2, CDV3, CEACAM1, CEACAM8, CEBPA, CEBPB, CEBPD, CEBPE, CELF2, CERT1, CFL1, CFLAR, CFP, CHP1, CHPT1, CIRSR, CITED4, CKAP4, CKLF, CLC, CLEC12A, CLEC2B, CLEC4A, CLEC4D, CLEC5A, CLEC7A, CLIC1, CLINT1, CLTC, CMTM2, CNBP, CNPY3, COPS9, CORO1A, COTL1, COX17, COX4I1, COX6C, COX7A2, COX7A2L, COX7C, COXFA4, CPNE3, CPPED1, CR1, CRBN, CREB5, CREBBP, CREBRF, CRISP3, CRISPLD2, CSF2RB, CSF3R, CSGALNACT1, CSGALNACT2, CST3, CST7, CSTA, CSTB, CTBS, CTSA, CTSB, CTSC, CTSD, CTSH, CTSS, CXCR1, CXCR2, CXCR4, CYBA, CYBB, CYFIP2, CYP1B1, CYP4F3, CYRIB, CYSTM1, CYTH4, DAPP1, DAZAP2, DDAH2, DDX17, DDX3X, DDX5, DDX60L, DEFA3, DEGS1, DENND10, DENND3, DGAT2, DHRS13, DHRS7, DICER1, DIP2A, DMXL2, DOCK5, DOCK8, DOK3, DSE, DUSP1, DUSP6, DYNLL1, DYSF, EDF1, EEF1A1, EFHD2, EGLN1, EHBP1L1, EHD1, EIF1, EIF2AK2, EIF4G3, ELF1, EMB, EMILIN2, EMP3, ENO1, ENTPD1, ENY2, EPB41, ERBIN, ERGIC1, ERH, ETS1, ETS2, EVI2A, EVI2B, EXOC6, EXOSC4, F5, FAM107B, FAM177A1, FAM53C, FAR1, FBXL5, FBXO9, FBXW2, FCER1G, FCGR1A, FCGR2A, FCGR3B, FCGRT, FCN1, FERMT3, FES, FFAR2, FGFR1OP2, FGL2, FGR, FHIP2A, FKBP5, FKBP8, FLNA, FLOT1, FLOT2, FMNL1, FNDC3B, FOLR3, FOS, FOSL2, FPR1, FPR2, FRAT2, FTH1, FTL, FUT7, FYB1, G0S2, G6PD, GABARAPL2, GADD45A, GALNT1, GAPDH, GAPT, GAS7, GBA1, GBP2, GCA, GCLM, GIMAP4, GK, GLIPR1, GLIPR2, GLRX, GLT1D1, GLUL, GNAI2, GNAI3, GNAQ, GNAS, GNG2, GNG5, GNS, GPAT3, GPCPD1, GPR160, GPR84, GRAMD1A, GRINA, GRN, GSDMD, GSN, GSTK1, GSTO1, GTF2A2, GTF2I, GYG1, H2AC6, H2AZ1, H2BC21, H3-3A, H3-3B, HAPSTR1, HBA1, HBA2, HBB, HCK, HCST, HEBP2, HERC5, HIPK2, HK3, HLA-A, HLA-B, HLA-C, HLA-E, HMGB1, HMGB2, HMGN1, HMGN2, HNRNPC, HNRNPK, HNRNPU, HP, HPCAL1, HPSE, HRH2, HSD17B11, HSD17B12, HSPA1A, HYCC2, ICAM3, ID2, IDI1, IDS, IER2, IER3, IFI16, IFI6, IFIT1, IFIT2, IFIT3, IFITM1, IFITM2, IFITM3, IFNAR1, IFNGR1, IFNGR2, IFRD1, IGF2R, IGSF6, IKZF1, IL17RA, IL18R1, IL1B, IL1R2, IL1RN, IL2RG, IL4R, IL6R, IQGAP1, IQSEC1, IRAK3, IRF1, IRF2, IRF2BP2, ISG15, ISG20, ITGAM, ITGAX, ITM2B, IVNS1ABP, JAK1, JAK2, JAK3, JAML, JMJD1C, JPT1, JUNB, JUND, KCNJ15, KDM6B, KDM7A, KIAA0319L, KIAA0930, KIF1B, KLF13, KLF2, KLHL2, KMT2C, KPNB1, KREMEN1, LAIR1, LAMP2, LAMTOR1, LAMTOR4, LAMTOR5, LAPTM4A, LAPTM5, LBR, LCN2, LCP1, LCP2, LDHA, LGALS1, LGALS3, LILRA5, LILRB3, LIMD2, LIMK2, LIMS1, LIN7A, LITAF, LRG1, LRP10, LRPAP1, LRRC25, LRRFIP1, LRRK2, LSM6, LSP1, LST1, LTA4H, LTB, LTB4R, LTF, LY96, LYN, LYPLA1, LYST, LYZ, MACF1, MAP1LC3B, MAP2K6, MAP4K4, MAPK14, MAPRE1, MARCKS, MARCKSL1, MBNL1, MBOAT2, MBOAT7, MBP, MCEMP1, MCL1, MCTP2, MEF2A, MEGF9, METTL9, MFSD1, MGAM, MIDN, MKNK1, MME, MMP25, MMP8, MMP9, MNDA, MPP1, MRPL51, MS4A6A, MSL3, MSN, MTDH, MX1, MX2, MXD1, MYH9, MYL12A, MYL6, MYO1F, N4BP1, N4BP2L2, NABP1, NACA, NADK, NAGK, NAIP, NAMPT, NAPRT, NCF1, NCF2, NCF4, NCKAP1L, NCOA1, NCOA4, NDUFA1, NDUFA13, NDUFB9, NDUFC2, NEDD8, NFE2, NFKBIA, NFKBIZ, NIBAN1, NIN, NINJ1, NKG7, NLRC4, NMI, NOP10, NOTCH2, NPL, NQO2, NRBF2, NT5C3A, NUMB, NUP214, NUP50, OAT, OAZ1, OAZ2, OGA, OGFRL1, ORAI2, ORM1, OSBPL8, OSCAR, OST4, OTULINL, P2RY13, PADI2, PADI4, PAG1, PAK1, PAK2, PARP14, PARP9, PCBP1, PCBP2, PCMT1, PCNX1, PCYT1A, PDXK, PECAM1, PELI1, PFKFB2, PFKFB3, PFN1, PGAM1, PGD, PGK1, PGLYRP1, PGS1, PHACTR2, PHF21A, PI3, PICALM, PIK3AP1, PILRA, PIM1, PIM3, PIP4P2, PKM, PKN2, PLAC8, PLAUR, PLBD1, PLEK, PLIN3, PLP2, PLSCR1, PLXNC1, PNISR, PNRC1, POLR2L, POR, PPM1M, PPP1CA, PPP1CB, PPP1R18, PPP1R3B, PPP2R5A, PPP4R2, PRCP, PRDX5, PRDX6, PRELID1, PREX1, PRKAR1A, PRKCB, PROK2, PRR13, PRRC2C, PSAP, PSMA7, PSMB9, PSME1, PSTPIP2, PTAFR, PTEN, PTGS2, PTMA, PTPN22, PTPN6, PTPRC, PTPRE, PYCARD, PYGL, QKI, QPCT, QSOX1, R3HDM4, RAB11FIP1, RAB27A, RAB31, RAB32, RAB5IF, RAB6A, RABAC1, RAC1, RACK1, RAD21, RAD23B, RAE1, RAF1, RALB, RALBP1, RALGAPA2, RANBP2, RAP1A, RAP1B, RASSF2, RASSF3, RASSF5, RBM25, RBM39, RBM47, RBP7, RBPJ, RBX1, REEP5, RESF1, RETN, RFLNB, RGL4, RGS18, RGS2, RHOA, RHOB, RICTOR, RIGI, RIOK3, RIPOR2, RNASET2, RNF10, RNF11, RNF13, RNF130, RNF141, RNF149, RNF213, RNF24, RNF7, ROMO1, RPL10, RPL11, RPL12, RPL13, RPL13A, RPL14, RPL15, RPL18, RPL18A, RPL19, RPL21, RPL22, RPL23, RPL23A, RPL24, RPL26, RPL27, RPL29, RPL3, RPL31, RPL32, RPL34, RPL35A, RPL36, RPL37, RPL37A, RPL38, RPL39, RPL41, RPL5, RPL6, RPL7, RPL7A, RPL8, RPL9, RPLP1, RPLP2, RPS10, RPS12, RPS13, RPS14, RPS15, RPS15A, RPS18, RPS19, RPS2, RPS20, RPS21, RPS23, RPS24, RPS25, RPS26, RPS27, RPS27A, RPS28, RPS29, RPS3, RPS3A, RPS4X, RPS6, RPS6KA1, RPS7, RPS8, RPS9, RSBN1, RSBN1L, RSL24D1, RTN3, RUNX1, RXRA, S100A11, S100A12, S100A4, S100A6, S100A8, S100A9, S100P, S1PR4, SAMD9, SAMD9L, SAMHD1, SAMSN1, SARAF, SAT1, SCAF11, SCPEP1, SDCBP, SDHC, SEC14L1, SEC61G, SEC62, SELENOF, SELL, SELPLG, SEMA4A, SEMA4D, SEPHS2, SERF2, SERPINA1, SERPINB1, SERPINB10, SF3B1, SFPQ, SGTB, SH3BGRL, SH3GLB1, SH3KBP1, SHISA5, SHKBP1, SIGLEC10, SIRPA, SKAP2, SLC11A1, SLC15A4, SLC16A3, SLC25A24, SLC25A37, SLC2A3, SLC40A1, SLC6A6, SLC71A2, SLC9D1, SLCO4C1, SLK, SLPI, SMAP2, SMCHD1, SMPDL3A, SNX18, SNX2, SNX3, SOD2, SORL1, SOS2, SP100, SP110, SPAG9, SPI1, SPINT2, SQSTM1, SREK1IP1, SRGN, SRPK1, SRRM2, SRSF3, SRSF5, SRSF9, SSH2, ST8SIA4, STAT1, STAT3, STAT5B, STEAP4, STK17A, STK17B, STK38, STK4, STOM, STXBP2, SULT1A1, SUMO1, SUSD3, SVIP, SYNE1, SYNE2, TAGAP, TAGLN2, TALDO1, TAPBP, TDRD9, TES, TESC, TET2, TFF3, TGFB1, TIMP1, TIMP2, TKT, TLE3, TLE4, TLN1, TLR1, TLR2, TLR4, TLR5, TLR8, TMA7, TMBIM6, TMEM123, TMEM127, TMEM154, TMEM160, TMEM165, TMEM50A, TMEM59, TMEM91, TMOD3, TMSB10, TMSB4X, TMX4, TNFAIP2, TNFAIP6, TNFAIP8, TNFRSF10C, TNFRSF1A, TNFRSF1B, TNFSF10, TNFSF13B, TNFSF14, TNRC6B, TOM1, TOMM7, TPM3, TPR, TPST2, TPT1, TRAF3IP3, TRIB1, TRIM25, TRIM38, TSC22D3, TSEN34, TSNAX, TSPAN2, TSPO, TUBA1A, TUBA4A, TUT7, TXN, TXNIP, TYMP, TYROBP, UBA52, UBC, UBE2B, UBE2D1, UBE2D3, UBE2F, UBE2H, UBE2J1, UBE2R2, UBN1, UBQLN2, UBR2, UBR4, UGCG, UGP2, ULK1, UPP1, UQCRB, UQCRH, USB1, USP10, USP15, USP3, VAMP2, VAPA, VCL, VIM, VMP1, VNN1, VNN2, VOPP1, VPS35, VSIR, VSTM1, WAS, WDR1, WDR26, WIPF1, WNK1, WSB1, XAF1, XPO6, XRCC5, XRN2, YPEL3, YWHAB, YWHAH, YWHAZ, ZC3HAV1, ZDHHC18, ZDHHC19, ZDHHC20, ZEB2, ZFAND5, ZFP36, ZFP36L1, ZFP36L2, ZNF106, ZNF770, ZYX
